Paper: PMC3210162
Gene lists read by software from the paper's tables and supplementary files (Rummagene). Names were converted to human gene symbols, whatever the organism studied; row order is not kept.

Column: pone.0027341.s013.xls-Sheet1-overlap_gene
Caption: in our mixed minority groups that were not found in our Han Chinese samples. (**Table S5**)  Chinese Minority (Dong, Yao, Zhuang, Li and Uyghur) Specific non-singleton CNV regions compared with Han Chinese. (XLS)  Click here for additional data file
Genes (8): STIL, GRHL2, NRG3, KCTD8, DAP3, SDK1, IMMP2L, DOK7

Column: pone.0027341.s009.xls-CNVR-overlaping_genes
Caption: CNVRs by combining the results of CNPs and rare CNVs from 155 Chinese samples (**Table S1**)  A map of Chinese Copy Number Variable Regions (CNVRs) and Copy Number Variable Segments (CNVsegs) with Allele frequency and overlapping genes including overlapping OMIM genes. (XLS)  Click here for additional data file
Genes (325): USP17L2, PCDH15, FAM153A, ADAMTS18, LDLR, KSR2, ASTN2, CELA3A, SNTG1, SGK1, ZNF385B, DPY19L2, RDH16, SPINK13, OR5P2, OR9Q1, TENM4, CCZ1B, LILRB4, DDAH1, TMEM168, MAP4K4, EYS, KHDRBS3, SLCO1B1, GFUS, GABRG1, UCP1, ACYP2, CHRNA7, LUZP2, HSF2BP, TSGA10IP, CSMD1, TIGD4, MYH13, STPG2, KCNB2, PRKCA, NDUFAF2, UGT2B10, HECW1, MAP3K13, FOCAD, CA10, MGAM, RYR3, CNTN5, ENAH, MOCS2, LPA, LINGO2, CHORDC1, ADAMTSL3, MPDZ, IPO7, SLC2A14, ANGPT4, PDE4DIP, OLFM3, FAHD2B, PTPRN2, ADAMTS2, DMBT1, CTNNA3, GRAP2, CYP2D6, SDK1, TPD52L1, OR2J2, FBXL7, ROCK1, RFPL4A, KCTD8, CDH13, TAFA2, TMEM50A, DPP10, EMC8, APBA1, CELA3B, MACROD2, NAA15, VPS13B, FAM20C, LRMDA, GPR39, DOK6, POC5, DEFA5, CNTNAP5, DEFB131A, CEACAM7, PTPRO, CD44, SNX6, COL11A1, GRID2, LPP, PARD3B, PRKG1, ADARB2, PLCXD3, CARD14, NCOA7, NBEAL1, COL25A1, PTPRD, OR4K17, XYLT1, CDH8, EGLN1, SLC1A1, B4GALNT2, WNK1, CTNND2, NR1H4, ERBB4, EYA1, ZDHHC11, KLHDC4, CYP2A6, KIF26B, KIAA1586, ULK4, RLN1, CSGALNACT1, CEL, PPP1R3A, ZNF804A, BCKDHB, ESRRG, PRKCH, SNAI1, ITPR2, TRIM48, PRR5, MGAT4C, SMIM14, GPR161, ATP8A2, KRTAP4-11, TTC9, KIF27, NOL4, BICD1, C6, GBA3, SMCO2, MC5R, SCFD2, PCLO, RGS6, FOXN3, NDUFV3, RCBTB1, PLEKHG4B, COMMD10, MAP3K8, NLGN1, DSCAM, SRSF6, PRKN, SEMA3A, SLC35F2, RAD51B, ARHGAP11B, FGF12, PEMT, SORCS1, SIRPB1, SLC25A24, CASP10, KANSL1, CCDC73, ETV1, MRGPRX1, TIGIT, PPM1H, COXFA4, CLCNKB, RGS7, LMNTD1, NCKAP5, UGT2B28, TRIO, FANK1, PLA2G4F, IMMP2L, SH3YL1, EPHA3, ABCA13, KLHL14, NME7, TOP3B, FBXO28, GRIP1, TECRL, EFR3A, SH2D4A, SMYD3, LMO7, HIP1, RALYL, FERD3L, NOTCH1, PTPRT, CPA6, BTBD8, SAYSD1, CST9, IL33R, FARS2, ZNF680, CXCR4, GABRR1, ZNF92, CNTNAP3, FFAR3, KCNN2, QRFPR, ACOT2, SLC39A11, ASB13, ZBTB20, DUSP22, PIK3R1, TRPM3, ASCC1, NKAIN3, OR4F5, RHCE, LHFPL3, NRG3, CES1, HAT1, CEP20, MISO1, SORCS3, TFEC, KMT2C, RUSC2, MAPK10, SFMBT1, ACSM2B, C9orf153, SYN3, SAMD15, GRID1, LILRA6, CRADD, GRHL2, WWOX, HSPA12A, ZAN, ZFP69, DOK7, KRT34, CWF19L2, NAV2, TSPAN5, STIL, MOXD1, BORCS5, PFKFB3, CACNA1C, SESTD1, PCSK6, OR2L13, RBFOX1, ALK, TUSC3, TP63, KLRC2, CRISPLD2, INTS7, PROSER2, TRIM16, EYA2, DLG2, DPP6, PSKH1, THSD7A, KIAA1217, EPHA5, COL23A1, ZFP14, RAB3C, AGBL1, TYW1, CD36, LIMCH1, SPATA45, OR5H15, SCAPER, ZMYND11, TBC1D5, FBXL17, GALNTL6, TMTC2, PTGER3, DNAJC15, DAP3, EPHB2, PSD3, KCNIP4, MTNR1B, ANKRD36B, PACRG, MAST2, BMPR2, CEP170, RNASE3, CACNA2D3, MYOM2, CYP4F12, SAMTOR, FUT2, CTDSPL, RGL1, RABGAP1L, ANKS1B, VAPB, YWHAE, OBI1

Column: pone.0027341.s009.xls-CNVseg-overlapping_genes
Genes (438): TYW1, FAHD2B, EPHA3, IMMP2L, SMIM14, PRODH, PLA2G4F, FGF12, SLCO1B1, CNTN5, POC5, FOXN3, ZNF468, LILRA3, NOL4, TMEM168, COL11A1, CNTNAP5, KRT34, CSGALNACT1, PRB1, CST9, OR2T2, RBFOX1, TUSC3, PRAMEF12, SAMD15, CDH13, STIL, RFPL4A, TNRC18, CSMD1, ERBB4, RGS7, CYP2A6, LEPR, CHORDC1, PDZD2, ZNF92, MYOM2, TSGA10IP, CCZ1B, WNK1, PDPR, EFR3A, DAP3, ZNF98, BMPR2, ANTXRL, GRID2, CKMT1A, HECW1, MAP3K13, ZNF385B, OR2T27, ACSM2B, NBEAL1, SNX6, SMR3A, SCAPER, ZNF761, UGT2B28, TIGD4, GBA3, ITPR2, BICD1, FFAR3, LSP1, TIGIT, RGL1, SAYSD1, RAD51B, OR2L13, CFHR2, TPTE, VAPB, PRAMEF6, CACNA2D3, GYPB, FAM20C, PRKG1, CNTNAP3, FARS2, KIR3DL1, RYR3, MISO1, SCFD2, CROCC, GOLGA8B, NOMO2, PRKCH, SGK1, XYLT1, PDXDC1, NLGN1, DPP6, CES1, MYH13, CEL, EYA1, ZNF680, DEFB109B, COXFA4, PSG4, PARD3B, TAFA4, KIAA1217, ADARB2, COL23A1, EPHA5, SIGLEC5, NAV2, KRTAP4-11, MAPK10, ANKRD36B, TRIO, RABGAP1L, CFHR1, CRADD, GOLPH3, CTAGE6, TMTC2, GRHL2, TRIM16, SH3YL1, SLC2A3, TPD52L1, ENAH, DSCAM, PCSK6, NBPF15, GSTT4, DPP10, PSG9, NAA15, GPR161, NBPF1, SH2D4A, MTNR1B, KCNB2, ADAMTS18, OR52E4, DEFA5, CTNND2, SMCO2, C9orf153, TOP3B, EYS, KLRC2, CEP20, FCGR2B, COL25A1, EGLN1, NKAIN3, PRKCA, PRAMEF1, CLCNKB, LILRB4, CELA3B, DUSP22, CHRFAM7A, SAMTOR, TAFA2, CD36, RNF115, FBXO28, MACROD2, DMBT1, ZNF804A, MPDZ, B4GALNT2, NME7, OR9Q1, GYPA, PPP1R3A, CFHR4, LMNTD1, CLEC18B, ULK4, TFEC, SIRPB1, SYN3, LILRB2, HAT1, RHD, SORCS1, TP63, DOK6, OR4K17, NCOA7, GPR39, MGAT4C, LRBA, ASCC1, HSPA12A, PSKH1, KIF26B, NDUFV3, APOBEC3B, DEFB131A, GRIP1, C6, HSF2BP, CFHR3, KANSL1, FCGR3A, SRSF6, PROSER2, FBXO10, KCNN2, POTEG, RUSC2, TBC1D3C, SORCS3, RCBTB1, KCTD8, HIP1, FANK1, DLG2, ZDHHC11, POTEB, CCDC73, PTPRT, LMO7, USP17L2, LINGO2, ARHGEF5, POTEM, LPA, PRAMEF2, TCAF1, PLCXD3, SESTD1, MOCS2, ZFP14, UGT2B15, CPA6, PSG2, KCNIP4, BTNL3, OR52E8, KLHL14, EYA2, GRID1, LUZP2, CARD14, RDH16, ZNF765, SNAI1, PFKFB3, RGS6, LDLR, CFAP107, KSR2, PSG6, PTGER3, EPHB2, NR1H4, CRISPLD2, COMMD10, ACYP2, GSTM1, BORCS5, GALNTL6, TRPM3, PEMT, TTC9, RAB3C, SMR3B, ADAMTSL3, ZMYND11, FOCAD, KIF27, DOK7, PRSS2, LILRA6, CTNNA3, OR51A4, ZNF28, GFUS, FRG2, KMT2C, IL33R, MUC20, AGBL1, APBA1, ABCA13, SPATA45, PCLO, OLFM3, POLR1E, OBI1, NSF, STPG2, DNAJC15, PTPRD, MRGPRX1, GABRR1, PDE4DIP, AMY2A, PSD3, GRAP2, LIMCH1, CXCR4, FUT2, HNRNPCL1, ZNF492, PRKN, SPATA31A6, KIAA1586, ADAMTS2, SLC35F2, OR2T34, PACRG, PPM1H, SEMA3A, SLC25A24, ARL17B, CYP2D6, ZFP69, EMC8, BCKDHB, DDAH1, CYP4F12, MAP3K8, SDK1, TSPAN5, BTBD8, MAP4K4, GNB1, BTNL8, UGT2B10, NRG3, KHDRBS3, NOMO1, ATP8A2, SIGLEC14, SLC39A11, RNASE3, CLEC18C, FERD3L, RALYL, IPO7, CDH8, MGAM, TMEM50A, RSRP1, INTS7, LRMDA, OR2J2, ANXA8L1, CEACAM7, CTDSPL, MAST2, LPP, OR5P2, ASTN2, MC5R, SPINK13, OR52N1, CELA3A, SFMBT1, DIS3L2, SYT15, VPS13B, POTEH, PSG11, NOTCH1, OR5H15, CASP10, PRAMEF14, TBC1D5, PCDH15, GOLGA8A, CHRNA7, ROCK1, CATSPER2, OR2T35, PLEKHG4B, FAM153A, OR4F5, GABRG1, CD44, OR11H1, ETV1, ALK, WWOX, YWHAE, TECRL, ZNF676, FBXL7, FBXL17, SLC2A14, OR4Q3, LHFPL3, NDUFAF2, TCAF2, SLC1A1, SNTG1, QRFPR, GSTM5, FAM90A7, TAFA1, SLC35E2B, PRB2, ACOT2, SMYD3, CEP170, DPY19L2, CACNA1C, PTPRO, EVPLL, RHCE, TRIM48, GRK3, KCTD5, ANKS1B, MOXD1, ASB13, CA10, APOBEC3A, PRR5, THSD7A, NCKAP5, RLN1, STRC, CWF19L2, PIK3R1, TENM4, ARHGAP11B, ZBTB20, SERHL2, ANGPT4, PTPRN2, ZAN, ESRRG, KLHDC4, UCP1

Column: pone.0027341.s011.xls-loss_frequency_difference-overlapping_genes
Caption: samples as reference, we identified 85 Han-specific non-singleton CNVRs and 3 Tibetan-specific non-singleton CNVRs (**Tables S3**)  Han Chinese specific CNV regions and highly differentiated CNV regions between Han Chinese and other populations. (XLS)  Click here for additional data file
Genes (8): ADAMTSL3, FERD3L, KCNIP4, TYRP1, SESTD1, WWOX, MOCS2, EYS

Column: pone.0027341.s011.xls-CNVRs_only_observed_in_Han-overlapping_genes
Genes (26): OR52K1, CRACD, NDUFV3, SMARCA2, CTNNA3, NALF1, CARD14, DLG2, FERD3L, FSHR, RBM20, TRAF3, TRPM3, CWF19L2, MPDZ, VPS13B, ENAH, CD44, NCKAP5, NAV2, CRYL1, ALK, PTPRJ, TPD52L1, ADAMTSL3, DIAPH3
